Paper: PMC11893121
Gene lists read by software from the paper's tables and supplementary files (Rummagene). Names were converted to human gene symbols, whatever the organism studied; row order is not kept.

Column: pntd.0012693.s016.pdf-0-Antibody
Genes (11): CD38 CD19 CD4 CCR7 CD8A CXCR5 CD69 CD14 CD40 CX3CR1 CD40LG
